Paper: PMC11392812 (part 2 of 2)
Source: Rummagene, which extracts columns of genes from supplementary tables. Genes are given as human symbols even where the study used another organism, and not in the table's order.

Column: 41587_2023_1977_MOESM3_ESM.xlsx-Supplementary_Datasheet_1-gene
Genes (2410): AAK1 AASDHPPT ABCA1 ABHD3 ABL1 ABRACL ABTB3 ACACA ACOXL ACSL3 ACSL4 ACSS3 ACTB ACTG1 ACTN1 ACTR3B ACVR2A ACVR2B ACYP2 ADAM12 ADAM23 ADAM9 ADAMTS12 ADAMTS19 ADAMTS6 ADAMTSL1 ADARB2 ADCY1 ADCY2 ADD2 ADD3 ADGRL2 ADGRL3 ADGRV1 ADIPOR2 ADK AEBP2 AFDN AFF2 AFF3 AFG2A AGAP1 AGK AGTPBP1 AHI1 AK4 AKAP1 AKAP10 AKAP13 AKAP6 AKIP1 AKIRIN1 ALCAM ALG8 ALK ALKBH7 ALMS1 ALPL ALS2 AMD1 AMPH ANAPC10 ANAPC11 ANAPC13 ANGPT1 ANK2 ANK3 ANKHD1 ANKIB1 ANKRD11 ANKRD12 ANKRD13C ANKRD17 ANKRD28 ANKRD36C ANKRD6 ANKS1A ANKS1B ANLN ANO10 ANO6 ANOS1 ANP32A ANP32B ANP32E ANTXR1 ANXA2 ANXA5 AOPEP AP1AR AP2M1 AP3B1 AP3D1 APAF1 APBB2 APC APELA APEX1 APLF APLP2 APOLD1 APP AR ARGLU1 ARHGAP11A ARHGAP11B ARHGAP19 ARHGAP21 ARHGAP32 ARHGAP35 ARHGAP6 ARHGEF10 ARHGEF12 ARHGEF39 ARHGEF4 ARID1B ARID2 ARID3A ARID3B ARID4B ARIH1 ARL15 ARL17B ARL2 ARL4C ARL6IP1 ARL6IP6 ARLN ARMC1 ARMC9 ARPC2 ARSB ARSG ASAP1 ASAP2 ASAP3 ASCC3 ASCL1 ASF1B ASGR1 ASH1L ASIC2 ASPH ASPM ASTN2 ASXL1 ASXL2 ASXL3 ATAD2 ATAD5 ATF2 ATF7IP ATF7IP2 ATG10 ATL2 ATOX1 ATP11B ATP1A2 ATP2B1 ATP2B4 ATP2C2 ATP5F1A ATP5F1B ATP5F1D ATP5F1E ATP5MC2 ATP5MC3 ATP5MF ATP5MG ATP5MJ ATP5PB ATP5PF ATP5PO ATP6V1G1 ATP7B ATP8A2 ATP8B1 ATR ATRN ATRNL1 ATRX ATXN1 ATXN2 ATXN7L1 AUH AURKA AURKAIP1 AURKB AUTS2 AVEN B3GALT5 BACC1 BAHCC1 BANF1 BARD1 BASP1 BAZ2B BBS9 BCAS3 BCAT1 BCKDHB BCL11A BCL2 BCL2L12 BCL2L14 BCR BEX3 BICD1 BIRC2 BIRC5 BIRC6 BLM BLTP3B BMP2K BMP5 BMPR1A BMPR1B BNC2 BNIP3 BNIP3L BOC BORA BRAF BRCA1 BRCA2 BRD3 BRD7 BRD8 BRI3 BRI3BP BRIP1 BRK1 BSG BTBD1 BTBD10 BTBD3 BTF3 BTG1 BTG2 BUB1 BUB1B BUB3 C11orf96 C12orf57 C12orf75 C13orf42 C18orf54 C19orf53 C21orf58 C2CD5 C2orf69 C5orf34 C6orf141 CACHD1 CACNA1A CACNA1B CACNA1C CACNA2D1 CACNA2D3 CADM1 CADM2 CADPS CALB2 CALCR CALD1 CALM1 CALM2 CALM3 CALN1 CALR CAMK2D CAMK2N1 CAMKMT CAMLG CARD8 CARMIL1 CASK CASP8AP2 CBFB CBL CBX1 CBX3 CBX5 CCDC124 CCDC138 CCDC14 CCDC148 CCDC150 CCDC18 CCDC25 CCDC59 CCDC66 CCDC77 CCDC88A CCNA2 CCNB1 CCNB1IP1 CCNB2 CCND1 CCND2 CCNF CCNG1 CCNG2 CCNI CCT2 CCT5 CCT7 CCT8 CD200 CD24 CD47 CD63 CDC20 CDC25C CDC27 CDC42BPA CDC42SE2 CDC45 CDC6 CDC7 CDCA2 CDCA3 CDCA4 CDCA5 CDCA8 CDH10 CDH11 CDH12 CDH2 CDH23 CDH4 CDH9 CDHR3 CDIN1 CDK1 CDK14 CDK15 CDK16 CDK19 CDK2AP1 CDK5RAP2 CDK6 CDKAL1 CDKN1C CDKN3 CDON CDV3 CDYL CEBPG CECR2 CEMIP2 CENPA CENPC CENPE CENPF CENPI CENPK CENPL CENPN CENPP CENPU CENPV CEP112 CEP128 CEP135 CEP152 CEP162 CEP170 CEP192 CEP295 CEP350 CEP43 CEP44 CEP55 CEP57 CEP57L1 CEP63 CEP70 CEP78 CEP83 CEP85 CEP97 CERK CERS6 CFAP20DC CFAP96 CFL1 CGGBP1 CHAF1A CHAF1B CHCHD3 CHD1 CHD2 CHD4 CHD6 CHD9 CHEK1 CHEK2 CHIC1 CHKA CHML CHN1 CHORDC1 CHRM3 CHST11 CILK1 CIP2A CIRBP CIT CITED2 CKAP2 CKAP2L CKAP5 CKB CKS1B CKS2 CLASP1 CLDN6 CLEC10A CLIC4 CLIP1 CLMP CLN6 CLSPN CLSTN2 CLVS1 CLYBL CMC2 CMSS1 CMTM7 CNBP CNKSR3 CNN2 CNN3 CNOT10 CNTLN CNTN3 CNTN4 CNTNAP2 CNTNAP3 CNTNAP3B CNTRL COA1 COBL COG6 COIL COL11A1 COL1A2 COL2A1 COL4A5 COL4A6 COL5A2 COL9A1 COMMD1 COMMD10 COMMD6 COP1 COPG2 COTL1 COX10 COX4I1 COX5A COX6B1 COX6C COX7A2L COX7C COXFA4 CPAP CPEB2 CPED1 CRABP1 CRABP2 CRACD CRADD CREBBP CREM CRIM1 CRLF3 CRPPA CSAD CSDE1 CSE1L CSMD2 CSNK1G1 CSNK1G3 CSNK2B CSRNP3 CSRP2 CTBP2 CTCF CTDSPL CTDSPL2 CTNNA1 CTNNA2 CTNNA3 CTNND2 CTPS1 CUL3 CUL5 CUX1 CUX2 CXADR CYBRD1 CYP26A1 CYRIB DAAM1 DAB1 DACH1 DACH2 DAP3 DAZL DBF4 DBF4B DBI DCAF10 DCAF6 DCAF7 DCDC1 DCP2 DCUN1D4 DDAH2 DDB2 DDIT4 DDX10 DDX11 DDX24 DDX39A DDX3X DEK DENND1A DENND2A DENND2B DEPDC1 DEPDC1B DGCR8 DGKG DGKH DGKI DHFR DHRS7B DHRSX DHX15 DHX36 DIAPH2 DIAPH3 DICER1 DIP2B DLEU7 DLG1 DLG2 DLGAP1 DLGAP2 DLGAP5 DLK1 DLL1 DLL3 DNA2 DNAAF9 DNAH14 DNAJA1 DNAJB6 DNAJC11 DNAJC21 DNAJC24 DNAJC4 DNAJC8 DNAJC9 DNM1L DNMT1 DNMT3A DNMT3B DNPH1 DOCK1 DOCK3 DOCK4 DOCK7 DPH6 DPP10 DPYSL3 DPYSL5 DRC8 DSCC1 DSN1 DSP DSTN DTL DTNB DTNBP1 DUT DYM DYNC1LI1 DYNC2H1 DYNC2I1 DYNLL1 DYNLRB1 DYRK1A DZIP3 E2F3 E2F7 EBF2 ECT2 EDA EEF1A1 EEF1AKMT2 EEF1B2 EEF1D EEF1G EEF2 EFCAB11 EFL1 EFNA5 EFNB1 EFNB2 EGF EGFR EGLN3 EGR2 EHBP1 EHMT1 EHMT2 EID1 EIF1 EIF1AX EIF1B EIF2AK4 EIF2S2 EIF2S3 EIF3A EIF3B EIF3E EIF3F EIF3H EIF3I EIF3K EIF3L EIF4A1 EIF4A2 EIF4B EIF4E EIF4EBP2 EIF4G2 EIF4G3 EIF5 EIF5A ELAPOR2 ELF2 ELL2 ELMO1 ELOB ELOVL6 ELP4 EMC6 EML4 ENO1 ENO2 ENOX2 ENPEP ENTPD4 ENTREP2 ENY2 EPB41 EPB41L3 EPB41L5 EPHA4 EPHA7 EPHB2 EPS8 ERBB4 ERC1 ERC2 ERGIC3 ERH ERI1 ERI2 ESCO2 ESPL1 ESYT2 ETNK1 EXO1 EXOC2 EXOC4 EXOC6 EXOC6B EXOG EXT1 EYA1 EZH2 EZR FAF1 FAM111B FAM117B FAM124A FAM13A FAM13B FAM168A FAM169A FAM193A FAM222B FANCA FANCB FANCC FANCD2 FANCI FANCL FANCM FANK1 FAR2 FARP1 FARS2 FARSB FASTKD1 FAT3 FAU FBL FBLN1 FBLN7 FBXL13 FBXL17 FBXL5 FBXL7 FBXO11 FBXO16 FBXO21 FBXO22 FBXO34 FBXO5 FBXW11 FBXW7 FBXW8 FCHSD2 FDFT1 FER FGF12 FGF13 FGF14 FGFBP3 FGFR1 FGFR2 FGGY FHIP1A FHIT FHOD3 FIGN FILIP1 FILIP1L FIRRM FJX1 FKBP1A FKBP3 FKBP8 FLVCR1 FMNL2 FNBP1L FNDC3A FNDC3B FNIP1 FOCAD FOXB1 FOXJ3 FOXK2 FOXM1 FOXN3 FRAS1 FREM1 FRMD3 FRMD4A FRMD4B FRMD5 FRS2 FRY FRYL FSCN1 FSIP2 FST FTH1 FTL FUS FUT8 FUT9 FXR1 FZD2 FZD3 FZD7 G2E3 G3BP1 G3BP2 GAB1 GAB2 GABARAP GABBR1 GABRB3 GADD45G GADD45GIP1 GALNT13 GALNT17 GALP GAPDH GAS2L3 GATAD2A GATAD2B GBE1 GCNT1 GDA GDI2 GEN1 GFPT2 GIGYF1 GIGYF2 GINS1 GINS4 GJA1 GJC1 GKAP1 GLRA1 GLRA2 GLRX5 GLUL GMDS GMPR GNAI2 GNAQ GNAS GNG2 GNG5 GNGT1 GOLM2 GPATCH2 GPATCH2L GPATCH8 GPBP1L1 GPC3 GPC4 GPC6 GPD2 GPHN GPI GPM6B GPR173 GPSM2 GPX4 GRAMD1B GRB10 GREB1 GREB1L GRIA1 GRID2 GRIN2A GRIN2B GRIP1 GRK3 GRM7 GRM8 GRTP1 GSPT1 GSTCD GSTP1 GTF3C6 GTSE1 GUK1 GULP1 GYPC H1-0 H1-10 H1-2 H1-3 H1-4 H1-5 H2AC20 H2AJ H2AX H2AZ1 H2AZ2 H3-3A H3-3B H4C3 HACD2 HACD3 HDAC4 HDAC8 HDGF HECTD2 HECTD4 HELLS HERC2 HERC4 HES4 HFM1 HHAT HIBADH HIGD2A HILPDA HINT1 HIVEP3 HJURP HMG20A HMGA1 HMGA2 HMGB1 HMGB2 HMGB3 HMGCLL1 HMGN1 HMGN2 HMGN3 HMMR HNRNPA0 HNRNPA1 HNRNPA2B1 HNRNPA3 HNRNPAB HNRNPC HNRNPD HNRNPH3 HNRNPK HNRNPM HNRNPU HNRNPUL1 HOMER1 HP1BP3 HPRT1 HPSE2 HS3ST4 HS3ST5 HS6ST2 HSBP1 HSD17B11 HSP90AA1 HSP90AB1 HSP90B1 HSPA4 HSPA8 HSPA9 HSPB1 HSPD1 HSPE1 HUNK HUWE1 HYCC1 HYDIN IARS1 ID2 ID3 IDH1 IDS IFT122 IFT74 IFT80 IGF1R IGFBP2 IGFBP5 IGFBPL1 IGSF1 IKBIP IL1RAPL1 ILDR2 ILF2 ILF3 IMMP1L IMMP2L IMPDH2 INCENP INO80 INSIG2 INTS6 INVS IPO11 IPO5 IPO7 IPO9 IQGAP2 IQGAP3 IREB2 IRS1 IRS2 IRX2 ISCA2 ITCH ITFG1 ITGA11 ITGA6 ITGB3BP ITGB8 ITPR1 JAG1 JAKMIP2 JARID2 JMJD1C JPT1 KANK1 KANSL1 KANSL1L KANTR KAT6B KATNAL1 KATNBL1 KAZN KBTBD2 KCMF1 KCNB2 KCND2 KCNH7 KCNIP1 KCNK12 KCNT2 KCTD1 KCTD9 KDELR1 KDM1A KDM2B KDM4B KDM5B KHDRBS2 KHDRBS3 KIAA0586 KIAA1217 KIAA1328 KIAA1549 KIF11 KIF14 KIF15 KIF16B KIF18A KIF18B KIF20A KIF20B KIF21A KIF22 KIF23 KIF24 KIF26B KIF2A KIF2C KIF4A KIF5B KIFC1 KIZ KLF12 KLF6 KLF7 KLHDC8A KLHL23 KLHL24 KLHL29 KLHL4 KLHL7 KLHL8 KMT2C KMT5A KMT5B KNL1 KNOP1 KNSTRN KNTC1 KPNA2 KPNA3 KPNA4 KPNB1 KRAS L1TD1 LAMA1 LAMB1 LAMC1 LAMTOR1 LARGE1 LARP4B LARP7 LASP1 LBR LCORL LDB2 LDHA LDHB LDLR LDLRAD3 LEF1 LEPR LFNG LGI1 LGR4 LHFPL6 LIG1 LIMCH1 LIN28A LIN28B LIN52 LIN9 LIX1 LMBR1 LMNB1 LMNB2 LMO4 LPP LRBA LRCH3 LRIG1 LRIG2 LRP1 LRP2 LRP6 LRPPRC LRRC49 LRRC4C LRRC7 LRRC75A LRRFIP2 LRRN1 LRRTM3 LRRTM4 LSAMP LSM14A LSM2 LSM4 LSM5 LSM7 LTA4H LTBP1 LUZP2 LYN LYPD6 LYPLA1 MACO1 MACROD2 MAD1L1 MAD2L1 MAGED1 MAGEF1 MAGI1 MAGI3 MALT1 MAMDC2 MAML2 MAML3 MAN2A1 MAP1B MAP1LC3B MAP2 MAP3K3 MAP4 MAP4K4 MAPK10 MAPK14 MAPK8 MAPKAP1 MARCKS MARCKSL1 MARK3 MAST2 MASTL MBD5 MBNL2 MBNL3 MCC MCF2L2 MCM10 MCM3 MCM4 MCM8 MCPH1 MCU MDC1 MDFIC MDGA2 MDK ME1 MECOM MED12L MED13 MED13L MED14 MED27 MEGF9 MEIOB MEIS1 MEIS2 MELK MEST METRN METTL15 METTL4 MFAP1 MGAT5 MGME1 MGMT MICAL2 MICAL3 MICU1 MID1 MIDN MIF MIS18BP1 MKI67 MLEC MLF2 MLLT10 MMP16 MMS22L MNAT1 MND1 MOB3B MORF4L1 MORF4L2 MPDZ MPHOSPH9 MRFAP1 MRPL1 MRPL51 MRPS24 MRPS28 MRPS6 MRTFA MRTFB MSANTD2 MSH2 MSH5 MSI2 MSL2 MT-ATP6 MT-CO1 MT-CO2 MT-CO3 MT-CYB MT-ND1 MT-ND2 MT-ND3 MT-ND4 MT-ND5 MTAP MTBP MTCL2 MTHFD1L MTM1 MTPN MTREX MTSS1 MTUS2 MXD3 MXI1 MYBL1 MYBL2 MYBPC1 MYCBP2 MYEF2 MYH9 MYL6 MYL6B MYLK MYO10 MYO19 MYO1D MYO9A MZF1 MZT1 MZT2A MZT2B N4BP1 NAA15 NAA16 NAA25 NAALAD2 NAALADL2 NACA NALF1 NAP1L1 NASP NAV2 NAV3 NBAS NBEA NCALD NCAM1 NCAPD2 NCAPD3 NCAPG NCAPG2 NCAPH NCKAP5 NCOA1 NCOA2 NCOA3 NDC1 NDC80 NDE1 NDUFA11 NDUFA13 NDUFAF6 NDUFB10 NDUFB11 NDUFB2 NDUFB9 NDUFS4 NDUFS5 NDUFS6 NDUFV2 NEBL NECTIN3 NEDD8 NEIL3 NEK2 NELL2 NEMP1 NES NET1 NETO2 NF1 NFASC NFATC2IP NFATC3 NFIA NFIB NFYC NHLRC2 NHLRC3 NHP2 NHS NHSL1 NHSL2 NID2 NIN NINL NIPBL NKAIN2 NKAIN3 NKD1 NLGN1 NLGN4X NME1 NME2 NME4 NOB1 NONO NOP53 NOS1AP NOTCH2 NOVA1 NPAS2 NPAS3 NPC2 NPM1 NPTX1 NR2C1 NR2C2 NR2F2 NR6A1 NRAS NRCAM NRDC NREP NRF1 NRG1 NRG3 NRIP1 NRP2 NRXN1 NRXN3 NSA2 NSD1 NSD2 NSD3 NSMCE2 NSUN7 NT5DC2 NTM NTN1 NTRK2 NUCKS1 NUCLEOLIN NUDCD2 NUF2 NUFIP2 NUMA1 NUP107 NUP153 NUP155 NUP160 NUP214 NUP35 NUP43 NUP58 NUP93 NUP98 NUSAP1 NXN NXPH2 OAZ1 ODAD2 ODC1 ODF2 OGDH OIP5 OPCML OPRK1 ORC2 ORC3 ORC6 OSBPL3 OST4 OXA1L OXNAD1 OXSR1 P3H2 P4HA1 PA2G4 PABIR2 PABIR3 PABPC1 PAICS PAK1 PAK2 PAK3 PALLD PAM PANK3 PAPLN PAPSS1 PARD3 PARD3B PARK7 PARM1 PARP1 PARPBP PATJ PAWR PAX3 PAX6 PBK PBX3 PCBD1 PCBD2 PCBP1 PCBP2 PCCA PCDH11X PCDH18 PCDH7 PCDH9 PCLAF PCLO PCM1 PCNA PCNT PCNX2 PDAP1 PDE3B PDE4D PDE8A PDIA3 PDPN PDS5B PDSS2 PDZRN3 PEAK1 PEBP1 PFDN2 PFDN5 PFKFB4 PFN1 PFN2 PGAM1 PGK1 PGM1 PGM2L1 PHACTR1 PHACTR2 PHACTR4 PHB2 PHF21A PHF21B PHF6 PHF7 PHIP PHLDB2 PHLPP1 PHOX2A PHPT1 PHTF2 PIAS1 PIBF1 PIEZO2 PIF1 PIGL PIK3CA PIK3CB PIK3R3 PILRB PIMREG PINX1 PIP4K2A PITPNC1 PKD2 PKIB PKM PKNOX1 PKP4 PLCB1 PLCB4 PLCH1 PLCL2 PLD5 PLEKHA5 PLEKHA7 PLEKHG1 PLK1 PLK4 PLOD2 PLP1 PLPP1 PLPP3 PLPPR1 PLXDC2 PLXNA1 PLXNA2 PMEL PNISR PNPT1 PNRC1 PNRC2 POC1A POC5 PODXL POGZ POLA1 POLA2 POLD3 POLE2 POLH POLQ POLR2A POLR2J3 POLR3G PON2 POT1 POU2F1 POU3F1 POU3F2 PPA1 PPDPF PPIA PPM1B PPM1D PPM1E PPM1L PPP1CC PPP1R12A PPP1R12B PPP1R14B PPP1R9A PPP2R2A PPP2R2B PPP2R5C PPP2R5E PPP3CA PPP4R1 PPP4R2 PPP4R3A PPP4R4 PPP6R2 PPP6R3 PRAG1 PRC1 PRDM14 PRDX1 PRDX2 PRDX5 PRDX6 PRELID1 PRELID2 PREP PREX1 PRH1 PRICKLE1 PRICKLE2 PRIM1 PRIM2 PRKCA PRKCB PRKD3 PRKDC PRKG1 PRKN PRKX PRMT1 PRMT2 PRMT3 PRMT8 PRPF40A PRR11 PRRC2B PRRC2C PRSS23 PSD3 PSIP1 PSMA2 PSMA4 PSMA7 PSMB1 PSMB5 PSMC5 PSME4 PSPC1 PSRC1 PTAR1 PTCH1 PTCHD4 PTEN PTGES3 PTK2 PTK7 PTMA PTMS PTN PTP4A2 PTPN11 PTPN13 PTPN14 PTPN4 PTPN9 PTPRD PTPRG PTPRK PTPRM PTPRN2 PTPRS PTPRZ1 PTTG1 PTTG1IP PUF60 PUM2 PUM3 PUS7 QPRT QSER1 QTMAN R3HCC1L R3HDM1 R3HDM2 RAB10 RAB13 RAB1A RAB2A RABGAP1 RABGAP1L RABGEF1 RAC1 RAC3 RACGAP1 RACK1 RAD18 RAD21 RAD51AP1 RAD51B RAD54B RAD54L RAI14 RALA RALBP1 RAN RANBP1 RANBP17 RANGAP1 RAP1A RAP2B RAPGEF6 RARB RASA2 RASAL2 RASSF3 RASSF8 RBBP4 RBBP7 RBBP8 RBFOX1 RBFOX2 RBL1 RBL2 RBM12B RBM15 RBM17 RBM20 RBM26 RBM3 RBM6 RBM8A RBMS1 RBMS3 RBMX2 RBPMS RCCD1 RCOR1 RDH11 RDX RECK RERE REST REV3L REXO5 RFC1 RFC3 RFC4 RFWD3 RFX2 RFX3 RFX4 RFX7 RGL1 RGS12 RGS20 RGS3 RGS6 RHOA RIF1 RIMS2 RIOK3 RIPOR2 RNF115 RNF130 RNF168 RNF220 RNF26 RNF38 RNF43 RNF7 RNFT2 RNGTT ROBO1 ROBO2 ROCK2 ROR1 ROR2 RORA RPAP2 RPL10 RPL10A RPL11 RPL12 RPL13 RPL13A RPL14 RPL15 RPL17 RPL18 RPL18A RPL19 RPL21 RPL22 RPL23 RPL23A RPL24 RPL26 RPL27 RPL27A RPL28 RPL29 RPL3 RPL30 RPL31 RPL32 RPL34 RPL35 RPL35A RPL36 RPL36A RPL36AL RPL37 RPL37A RPL38 RPL39 RPL4 RPL41 RPL5 RPL6 RPL7 RPL7A RPL7L1 RPL8 RPL9 RPLP0 RPLP1 RPLP2 RPRD1A RPS10 RPS11 RPS12 RPS13 RPS14 RPS15 RPS15A RPS16 RPS17 RPS18 RPS19 RPS2 RPS20 RPS21 RPS23 RPS24 RPS25 RPS26 RPS27 RPS27A RPS28 RPS29 RPS3 RPS3A RPS4X RPS5 RPS6 RPS6KA3 RPS6KA5 RPS7 RPS8 RPS9 RPSA RPTOR RRAS2 RRM1 RRM2 RSBN1 RSBN1L RSL1D1 RSRC1 RTF1 RTKN2 RTN4 RTRAF RTTN RUMY2 RWDD1 RYBP RYR2 S100PBP SACK1D SACS SAE1 SALL4 SAMD12 SAMD4A SAMTOR SAP18 SAP30 SASH1 SAT1 SAT2 SATB2 SBF2 SC5D SCAF8 SCAI SCAPER SCD SCLT1 SCLY SCMH1 SCN8A SDC2 SDK1 SDK2 SEC11A SEC61B SELENOH SELENOW SEMA3A SEMA3C SEMA3E SEMA5A SEMA5B SEMA6A SENP6 SEPTIN11 SEPTIN7 SERBP1 SERF2 SESN1 SESN3 SESTD1 SET SETBP1 SETX SF1 SF3B2 SF3B3 SFMBT1 SFMBT2 SFPQ SFRP1 SFRP2 SFXN5 SGO1 SGO2 SH3BGRL3 SH3D19 SH3KBP1 SH3RF1 SHANK2 SHCBP1 SHISA6 SHISA9 SHLD2 SHROOM3 SIK3 SIL1 SIMC1 SINHCAF SIPA1L1 SIPA1L2 SIVA1 SKA1 SKA2 SKA3 SKIDA1 SKP1 SLC16A1 SLC1A3 SLC20A1 SLC25A12 SLC25A21 SLC25A3 SLC25A39 SLC25A40 SLC25A5 SLC25A6 SLC2A13 SLC2A3 SLC31A1 SLC35E3 SLC35F1 SLC35F3 SLC36A4 SLC38A1 SLC39A11 SLC3A2 SLC4A7 SLC4A8 SLC5A3 SLC6A8 SLC7A11 SLC8A1 SLF1 SLIT2 SLMAP SLTM SMAD2 SMAD3 SMARCA5 SMARCE1 SMC1A SMC2 SMC3 SMC4 SMC5 SMC6 SMCHD1 SMDT1 SMG6 SMIM14 SMOC1 SMOC2 SMURF1 SMYD3 SNAPC1 SNAPC3 SND1 SNRNP200 SNRPB SNRPD1 SNRPD2 SNRPE SNRPF SNRPN SNTG1 SNTG2 SNX24 SNX25 SNX27 SNX6 SOBP SON SORBS1 SORBS2 SORCS1 SORT1 SOS2 SOX11 SOX13 SOX2 SOX21 SOX4 SOX5 SOX9 SP3 SP4 SPA17 SPAG16 SPATA13 SPATS2 SPC25 SPDL1 SPECC1L SPIDR SPINK5 SPOCK1 SPRED1 SPSB4 SPTLC2 SRA1 SRBD1 SREK1IP1 SRGAP2 SRGAP2B SRGAP2C SRGAP3 SRI SRP14 SRPK2 SRRM1 SRRM2 SRSF10 SRSF2 SRSF3 SRSF4 SRSF9 SS18 SSB SSBP2 SSC4D SSR3 SSRP1 ST13 ST3GAL2 ST3GAL3 ST6GALNAC3 ST6GALNAC5 ST8SIA1 ST8SIA6 STAC STAG1 STAG2 STARD13 STARD3NL STAT3 STAU1 STAU2 STC1 STIL STK17B STK25 STK26 STK3 STK33 STMN1 STMP1 STOML3 STON2 STRBP STRN3 STS STX18 STX2 STXBP5 STXBP6 SUB1 SUGP2 SULF1 SUMF1 SUMO2 SUPT16H SUPT3H SVIL SYN2 SYN3 SYNCRIP SYNE2 SYT1 SYT10 SYT14 TAB2 TACC3 TAF10 TAF7 TAFA5 TALDO1 TANC1 TANC2 TASOR2 TAX1BP1 TBC1D1 TBC1D31 TBC1D32 TBC1D4 TBC1D5 TBCA TBCD TBCEL TBCK TBL1XR1 TCEA1 TCEAL8 TCERG1 TCF12 TCF20 TCF4 TCF7L1 TCF7L2 TCP1 TDP1 TDRD3 TDRP TEAD1 TECPR2 TEK TENM2 TENM3 TENM4 TENT2 TENT4A TET3 TEX15 TEX2 TFCP2 TFDP1 TFDP2 TGFB2 TGFBR1 THADA THOC1 THRB TIAM1 TIAM2 TICRR TIGAR TIMM13 TIMM23 TIMP1 TJP1 TJP2 TKT TLE1 TLE4 TLK1 TLN1 TLN2 TMA7 TMCC1 TMEFF1 TMEM108 TMEM131L TMEM132B TMEM132C TMEM132D TMEM135 TMEM165 TMEM178B TMEM181 TMEM258 TMEM60 TMEM64 TMEM97 TMPO TMSB10 TMSB15A TMSB4X TMTC1 TMTC2 TNFAIP8 TNFRSF10B TNFRSF19 TNIK TNIP1 TNPO1 TNPO3 TNRC6B TNRC6C TNS3 TOB1 TOB2 TOMM20 TOMM6 TOMM7 TOP1 TOP2A TOP3A TOP6BL TOPBP1 TOX3 TPBG TPI1 TPM1 TPM2 TPM3 TPR TPT1 TPX2 TRAK1 TRAPPC1 TRAPPC10 TRAPPC8 TRAPPC9 TRERF1 TRIM2 TRIM24 TRIM28 TRIM59 TRIM71 TRIOBP TRMT112 TROAP TRPC4 TRPM3 TRPM7 TRPS1 TRRAP TSC22D1 TSC22D2 TSHZ2 TSHZ3 TSPAN7 TTBK2 TTC17 TTC19 TTC28 TTC7B TTI1 TTK TTL TTLL7 TUBA1A TUBA1B TUBA1C TUBB TUBB2A TUBB2B TUBB4B TUBB6 TUBGCP3 TUSC3 TUT4 TXN TXNIP TXNL4A TYMS TYW1B UACA UBA1 UBA2 UBA52 UBAC2 UBAP1 UBAP2 UBB UBC UBE2C UBE2D2 UBE2E1 UBE2E2 UBE2E3 UBE2G1 UBE2H UBE2I UBE2L3 UBE2S UBE2V1 UBE2W UBE3C UBE3D UBL5 UBR3 UBR5 UBXN7 UCHL1 UCK2 UFC1 UGGT2 UGP2 UHRF2 UNC5D UNC79 UPF3A UQCR10 UQCRB UQCRH USP1 USP11 USP13 USP15 USP16 USP25 USP28 USP3 USP32 USP34 USP37 USP44 USP47 USP9X UST UTRN UVRAG VASH2 VAT1L VCAN VDAC1 VEZT VGLL3 VIM VIPR2 VIRMA VKORC1L1 VLDLR VPS13B VPS13C VPS8 VRK1 VTI1A VWA8 WASL WDHD1 WDPCP WDR17 WDR26 WDR27 WDR43 WDR62 WDR7 WDR76 WEE1 WHRN WLS WNT8A WRN WSB1 WTAP WWOX XIAP XPO1 XPO6 XPR1 XRCC2 XRCC4 XRCC5 XRCC6 XXYLT1 YBX1 YES1 YPEL1 YPEL2 YTHDC1 YTHDC2 YWHAB YWHAE YWHAG YWHAQ YWHAZ YY1 ZBED8L ZBTB16 ZBTB20 ZBTB7C ZBTB8A ZCCHC7 ZCCHC8 ZDHHC14 ZEB1 ZEB2 ZFAND3 ZFAND5 ZFC3H1 ZFHX3 ZFP36L1 ZFP64 ZGRF1 ZIC2 ZMIZ1 ZMYM1 ZMYM2 ZMYND11 ZMYND8 ZNF106 ZNF197 ZNF251 ZNF253 ZNF280C ZNF331 ZNF367 ZNF385B ZNF407 ZNF423 ZNF503 ZNF516 ZNF518A ZNF519 ZNF521 ZNF569 ZNF580 ZNF589 ZNF608 ZNF609 ZNF625 ZNF652 ZNF695 ZNF703 ZNF704 ZNF714 ZNF718 ZNF724 ZNF730 ZNF782 ZNF83 ZNHIT1 ZNRF1 ZNRF3 ZRANB3
